Gene lists read by software from the paper's tables and supplementary files (Rummagene). Names were converted to human gene symbols, whatever the organism studied; row order is not kept.

Genes (13): PRNP MAPT ABCA7 NOS3 APOE PSEN2 CSF1R SORL1 APP MT-ND1 HFE TF PSEN1
Column: 13104_2025_7417_MOESM1_ESM.xlsx-TableS1-Supplementary_Table_S1_Primer_sequences_of_analyses_of_SNPs_associated_Alzheimer_s_disease_with_the_pyrosequencing

Genes (14): MAPT CSF1R MT-ND1 APP PSEN2 ABCA7 NOS3 APOE HFE PSEN1 PCDH11X TF PRNP SORL1
Column: 13104_2025_7417_MOESM1_ESM.xlsx-TableS2-Supplementary_Table_S2_Genotyping_results_for_AD-associated_SNPs

Genes (12): XYLT1 IQSEC3 ZBED4 CAMSAP1 DDX60 MPPED1 CADM1 EXOC2 TUBA1B MYOM1 CABIN1 RNF150
Column: 13104_2025_7417_MOESM1_ESM.xlsx-TableS4-Unnamed_2

Paper: PMC12341124
